Paper: PMC3436837
Gene lists read by software from the paper's tables and supplementary files (Rummagene). Names were converted to human gene symbols, whatever the organism studied; row order is not kept.

Column: bts410.nxml--Inhibition
Caption: **Table 1**  Predicted network steady states under different network perturbations—FAKEGFRuPARPAI-1PTGS2IL8
Genes (5): SERPINE1 EGFR CXCL8 PTK2 PTGS2
